Paper: PMC12573194
Gene lists read by software from the paper's tables and supplementary files (Rummagene). Names were converted to human gene symbols, whatever the organism studied; row order is not kept.

Column: OncolRes-33-68023-s001.docx-3-Median; OncolRes-33-68023-s001.docx-5-Immunomarker
Genes (5): CD276, CD68, CD163, FOXP3, CTLA4
